Source: Rummagene, which extracts columns of genes from supplementary tables. Genes are given as human symbols even where the study used another organism, and not in the table's order.

Genes (8): FGFR2, GJB2, MYD88, NCSTN, OCRL, PSEN1, PSENEN, TNF
Column: fimmu-10-00892.nxml--Gene
Caption: As shown in **Table 1**  Summary of the genes involved in HS pathogenesis, including their encoding proteins, functions, and mutation categoryPSENENPSEN1NCSTNGJB2FGFR2OCRL1TNFIL-12Rb1DEFB103DEFB4MYD88

Paper: PMC6494959
